Paper: PMC6901925
Gene lists read by software from the paper's tables and supplementary files (Rummagene). Names were converted to human gene symbols, whatever the organism studied; row order is not kept.

Column: Table_2.xlsx-Homo_sapiens-Unnamed_1
Caption: Click here for additional data file
Genes (332): TPM3, CLDN7, PKP1, TLCD5, LHFPL4, ST3GAL1, ANKRD13B, PGBD5, MYCL, MSL3, CEMP1, MGAT5, SIM2, MDM4, KBTBD12, CASZ1, MSANTD1, BACH2, NFAM1, GBP4, C2CD4C, RAMP1, C1QL2, N4BP3, CBX2, EGFL7, MRTFB, HS6ST3, MAP3K10, C6orf89, CCNP, ST8SIA2, SMOC2, VENTX, RALGPS1, ZXDC, KSR2, RFX2, JDP2, OPRL1, SDK2, ATP1B2, PDE6G, HAND2, CLDN19, DCX, SLA2, AIPL1, TBC1D16, PNMA5, GSG1L, ZNF217, MYRF, MATK, MLLT1, PRMT2, ZNF449, MEX3A, LY9, FBXL16, ZNF618, ADAMTS16, MEX3D, GDNF, TSPAN18, CLEC3B, BMF, ARHGEF4, TEX19, IL5RA, SLC25A42, GPR55, LGI2, KIRREL3, CHST2, EFNA3, FAM131C, XYLT1, ARL10, FIBCD1, SBK1, TMEM26, TNFSF8, UBD, TNFRSF8, LARGE2, CACNG4, ABL2, ANKLE1, SNPH, PTPRO, FBXL18, TAMALIN, ICOSLG, PTK6, PCDH19, CD209, PRDM16, KCNMA1, ZNF48, PRDM11, CELF5, ATP2B3, DPYSL5, ELFN2, ARPP21, TPBGL, OSBPL5, SLC26A1, HAS3, IQSEC1, ADAMTS10, PPP1R9B, NRXN2, FAM167B, GSK3A, CLN8, FUT6, KLF15, SLC7A14, FFAR4, FAM131A, GALNT10, FANCC, RAPGEF3, ANO6, NRBP2, NEURL1, PLXNA4, SYN2, HCRTR1, NCS1, CALML6, ALS2CL, IL18RAP, RBM19, ADARB2, KCNC1, DHH, PALD1, CSNK1G1, DLGAP2, TRIB2, PAIP2B, CAMKK1, HAP1, NAPB, KCNQ1, H6PD, CEP41, NCALD, REG3A, ENKUR, CDH22, PRX, RCOR2, SCARF2, CCR4, RGS6, PIP4K2A, MAT1A, KCTD20, SPRED3, DCAF4L2, DISC1, BACH1, DLGAP1, CNGA2, EHMT1, SOST, SNX29, KIAA0040, PRODH, OPHN1, EVC, GNB3, CBX5, NRL, PAX5, ABTB2, PSCA, TBC1D30, SMIM24, MSI1, CHST6, CD99L2, PRELID3B, ADGRB2, PTPN5, RASL12, STK32C, ZC3H7B, ADGRA1, MGAT5B, CLEC2L, HOXC6, NANOS2, NXPH4, SYP, STRA6, TEX44, HNF4A, SRL, RBFOX3, PLEKHS1, SRRM3, CABP7, MAPT, WNT7B, AAK1, RHO, KCNQ4, SYT1, PPP1R13L, PLEKHA6, CPEB1, FAIM2, ANKRD23, MDM2, CAPN14, ASPNAT, PARP14, ADAMTS2, SPATA46, CDC50A, TMEM229B, CNTN2, CD83, FOSB, SFXN5, SIGLEC15, EPB41, HIPK2, RNF122, SUSD3, TEAD1, RAPGEFL1, SFMBT2, WFS1, SLC13A2, SLC39A2, CPN2, MBP, SSTR5, ZIC1, CELF2, CASKIN1, ZNF341, KCNJ9, MUC20, STX1A, HSD17B12, ST8SIA1, B3GAT1, CFAP74, CHRNA4, CRTC1, KIF26A, C10orf67, GCSAML, L1CAM, RGMA, TMEM204, SMIM1, SNX22, ARHGDIG, WWC1, ONECUT2, PNMA8B, YWHAB, DTX2, PARD3, KLF16, NACC1, CACNA1A, LBH, CAMK1G, LMO1, CHST1, ACVR1B, ESPNL, TINAGL1, GATAD2B, SLIT1, SHISA7, PLEKHG4B, FA2H, EPHA8, YPEL2, WSCD1, KCNH5, GRHL2, TMEM125, TMEM114, MDGA1, HOXC10, SYT2, PTAFR, PHF21B, FLRT1, SACK1A, DZIP1L, TRIM29, STXBP1, NTSR1, CSDC2, PXMP4, EPM2A, HOXB13, KRT71, MVB12B, PACS1, SEMA4G, ELAVL3, CERS1, EFR3B, ATP11A, LSMEM2, JPH2, PCNX1, UGT3A1, TRAF3, DRP2, MTCL1, ATG9B, HIC2, MCF2L, ADRA2B, RNF144B, PCARE, NOVA2, BMP8A

Column: Table_2.xlsx-Homo_sapiens-Unnamed_3
Caption: Click here for additional data file
Genes (276): NFE2L1, GTF3C2, NANOS2, DNAL1, AMIGO3, PEA15, DUSP7, FIZ1, RNPS1, TAF1C, SH3BP2, POLR3H, FZR1, MPRIP, RIMS3, SUPT5H, SRD5A1, SLC25A41, ITM2C, TXNRD1, ALG3, CRTC3, TCOF1, FOXK1, RPUSD1, SRM, EIF4G1, MATCAP1, KHNYN, BTNL9, MAP3K11, HMGA1, MTMR3, BCL2L2, FOXM1, SLC2A4RG, UBE2I, FKRP, RNF187, INF2, MXD4, AP1B1, WDTC1, ATP1A3, GPANK1, PTDSS2, FSTL3, KHSRP, CYB5R3, ELOVL1, ORAI2, RPS6KA4, GRK2, PHB2, TRIM28, ZC3H18, ERC1, ARHGEF17, SZRD1, ATP5F1D, ELN, PAICS, BORCS8, KLF13, ARHGEF7, CCDC106, CYCS, TRAF2, EZH1, JADE2, KANSL1, ZNF512B, TRAM2, LYPLA2, MGLL, TMEM120B, RBM14, NPRL3, SEPTIN8, TAPBP, ID1, CELF1, INTS3, NBL1, VAMP8, CHID1, MGRN1, ZFYVE1, SLC7A5, LIMK2, IVD, CIAO3, ATG14, USB1, REEP6, SLC25A10, NF2, AP3D1, IGSF3, ARF3, ZBTB40, PRKAB1, CLCN2, CRY2, TMEM44, IGFBP2, CCM2, PISD, TEDC2, DGKD, MAFG, SGSM1, MFN2, DEAF1, ARHGAP35, PODXL2, GPAT4, ABL1, RGS11, MAN2B2, PACS2, C14orf132, CLIP3, DFFA, PHF2, PACSIN2, ZNF862, ACTR1B, PPFIA1, MFAP2, GGA1, ATG9A, TNRC18, OGFOD3, MAZ, UNKL, CACNA1C, APC2, COX10, LSM14B, SLC39A1, PALM, MAFF, PGPEP1, LETM1, PDXP, STX16, AOC3, PPP4C, MIEF2, MAST1, PPP1R37, TTC31, KDELR1, LSM7, ACVRL1, TBC1D2B, PAK4, NOP16, ABCA3, DEF8, TUFM, MED26, ABHD2, TP53BP2, TMEM184B, AKT2, ZNF768, NAXD, POLDIP3, SLC9A1, DPF2, TOB2, PEMT, LRPAP1, ZDHHC18, ZSCAN25, LUC7L, FAM53B, DUSP2, SMIM12, GLTP, DGAT1, P2RX4, STK35, CLPP, PPAN-P2RY11, CLTA, NECTIN2, SIRT3, PDLIM2, FUZ, THAP11, GSTT1, CYTH2, MADD, SLC39A3, ZNF503, CYBC1, AGPAT3, ZNF407, VASH1, KAZN, HDGF, PEG10, CNN2, H1-10, LATS2, CHST10, MAX, SGSM2, APOBR, DYRK1B, SYTL4, SURF6, CELSR2, XPNPEP3, BRD4, BAIAP2, CAPNS1, AKT1, RAB35, COQ4, ZKSCAN2, SLC38A5, NYNRIN, SWSAP1, COX19, PPP2R5D, SPG7, CHST3, BAD, TNFRSF12A, CPTP, DNAL4, BCR, DGCR2, GADD45B, PPP2R1A, SIDT2, APBB1, PRELP, CDS2, SLC25A1, RAB11FIP5, ZC3H4, BCL2L13, CUEDC1, CX3CL1, NUDT18, MAP7D1, NTRK2, MFGE8, UNK, SF3B5, SH3PXD2B, DIAPH1, TKFC, C1orf198, PSEN1, FOSL2, MAPKAP1, C11orf24, STARD3, CYREN, STIMATE, PLCXD1, MICALL1, AP5S1, EPS15L1, SGSM3, TLCD3A, SAP30BP, ARID3A, PEX16, BCKDK

Column: Table_2.xlsx-Homo_sapiens-Unnamed_5
Caption: Click here for additional data file
Genes (125): CEBPA, CHI3L1, AGPAT5, PRKCB, SYT15, PUM2, UGGT1, LOXL3, MRE11, CABLES1, KANK2, VDR, JADE1, UBE2J2, RNF213, TREML4, NIPA2, TSPYL4, LYNX1, ASTN2, DIP2C, NANP, SLC46A1, PVR, ZNF304, LDLRAD3, BTBD9, C12orf76, TAPT1, GPRC5C, RPH3AL, LIG3, SUFU, STAT5B, AP1G1, KIF1B, ZNF557, VOPP1, TNFAIP2, SP100, TPM1, C1orf226, ADCY9, GPX7, NACC2, RAB3GAP1, MTR, CAB39L, BET1L, METTL21A, LYSMD4, AGAP1, DMXL1, SCARF1, NUDT9, IL16, UQCRB, DIS3, BTN3A2, INO80, TNRC6B, TOLLIP, ZNF578, UBE3B, RNF115, GPBP1L1, NSD2, AIRIM, STXBP4, RND1, TMEM185B, KPNA4, S100A16, TNFRSF1B, BCL2L11, ZNF701, SH3PXD2A, SDC3, RAB3D, WDR20, NAV1, PPP1R12B, ITPR2, ANKRD33B, PER2, YWHAG, LCP1, CASP10, CNNM4, ARHGAP10, NOTCH1, LRATD2, UQCC1, TPCN1, RNF170, AKAP13, MR1, PODXL, ZBTB47, VSIR, APLP2, KIN, PARVA, GIGYF2, TYW1, TMEM184A, RERE, SIN3A, ARHGAP39, KCNIP2, KLHL9, PDZD8, RIOK3, FMNL3, ZNF559, MUC21, FXR1, MICALL2, FRMD8, TMEM245, MARCHF6, FAM219B, ANKS1A, COL1A1, PDK3

Column: Table_2.xlsx-Homo_sapiens-Unnamed_7
Caption: Click here for additional data file
Genes (12): DERL3, PLXNA1, NUDT16, DOK3, FAM167A, MIDEAS, CHST13, CYB561D1, PEAR1, BPIFB2, GLYCTK, MARCHF9

Column: Table_2.xlsx-Homo_sapiens-Unnamed_14
Caption: Click here for additional data file
Genes (182): SRM, TUFM, NOP16, INF2, GPAT4, TAPBP, CRTC3, MGLL, C11orf24, USB1, ZC3H18, POLR2J2, TNFRSF12A, MAFF, SZRD1, DGKD, TP53BP2, ZNF862, CYBC1, SLC38A5, RAB43, AKT1, RNPS1, ATP1A3, BCKDK, CNN2, NUDT18, SWSAP1, PISD, IVD, ZFYVE1, GSK3A, CAPNS1, SGSM2, ZSCAN25, FZR1, SLC25A41, MAP3K11, MFN2, ARF3, LSM7, CLTA, RAB35, INO80, MAPKAP1, SF3B5, BCR, SIRT3, SURF6, DEAF1, ATP5F1D, TOB2, DGCR2, EPS15L1, CYREN, MED26, LRPAP1, MATCAP1, GCSAML, THAP11, PTDSS2, H1-10, CCDC106, SGSM3, ZNF512B, MEX3D, UNK, COX10, CYB5R3, MICALL1, TMEM120B, TEDC2, NANP, COX19, CHID1, DIAPH1, CIAO3, RBM14, SLC39A1, EIF4G1, TAF1C, UBE2I, REEP6, GGA1, CELF1, MADD, LSM14B, MGRN1, ACTR1B, TRIM28, SPG7, RPUSD1, NECTIN2, PACS1, PAICS, CYCS, NFE2L1, SUPT5H, APOBR, CUEDC1, VAMP8, MAZ, JADE2, AGPAT3, TXNRD1, SLC7A5, SLC25A1, KDELR1, PDLIM2, ALG3, MAP7D1, GTF3C2, STARD3, P2RX4, LETM1, RNF187, ATG9A, AP5S1, DFFA, KLF13, ARHGAP35, DPF2, COQ4, WDTC1, FANCC, ABL1, PPP4C, CYTH2, PEX16, RAB11FIP5, HOXC10, FOXM1, HDGF, SLC25A10, SMIM24, ZDHHC18, MIEF2, PEMT, CRY2, HMGA1, GRK2, POLDIP3, CCM2, KHSRP, OGFOD3, BCL2L13, PACS2, FKRP, STX16, ZNF768, PEAR1, PPP2R1A, TKFC, PHB2, PPP2R5D, CPTP, PDXP, PGPEP1, NF2, LIMK2, NSD2, TRAF2, PLCXD1, BRD4, LYPLA2, BAD, NPRL3, PAK4, CLPP, AP3D1, MAFG, ZC3H4, TCOF1, BAIAP2, STIMATE, SAP30BP, RPS6KA4, SIN3A, CHST13, PPP1R37, DGAT1, AP1B1

Column: Table_2.xlsx-Homo_sapiens-Unnamed_16
Caption: Click here for additional data file
Genes (185): ONECUT2, RPH3AL, PIP4K2A, WSCD1, KIRREL3, ZNF618, EZH1, PUM2, LGI2, TRIB2, RAB3GAP1, VDR, NAV1, WDR20, C12orf76, KLF15, MDM4, ACVRL1, EVC, ADCY9, PRKAB1, SDK2, PCNX1, ARHGEF7, KLHL9, CPEB1, ELAVL3, PDZD8, SLC39A1, PRODH, GDNF, HS6ST3, RASL12, IL16, NIPA2, KCNMA1, PGBD5, CBX5, MVB12B, IQSEC1, KIF1B, GALNT10, MRTFB, TRAM2, CLIP3, BACH2, CDC50A, RNF115, ARHGAP10, RGMA, BTNL9, ST8SIA1, PRDM16, PER2, DISC1, EPB41, BTBD9, ADARB2, ARHGAP39, PAX5, TNRC6B, PVR, NFE2L1, PCDH19, UBE3B, CACNA1C, XYLT1, KCNH5, NANP, DZIP1L, UGGT1, ABTB2, COX10, ATP11A, ZNF559, MTMR3, MCF2L, CELF1, MAPT, TSPYL4, GSTT1, CSNK1G1, MDM2, AGPAT5, CLTA, CHST2, MAPKAP1, GRHL2, KCTD20, KPNA4, FXR1, FANCC, FOSL2, AP1G1, DGKD, PRELID3B, MGLL, TEAD1, YWHAB, PHF2, VOPP1, ITPR2, SYT1, DMXL1, GIGYF2, PLEKHA6, NACC1, MBP, TAPT1, PHF21B, FAIM2, NTRK2, FAM167A, TPM1, ANKS1A, CASZ1, ABL1, TRIM29, PDK3, MGAT5, PODXL, JADE1, ARPP21, RAB35, NSD2, ZNF768, APLP2, AKAP13, UQCC1, YPEL2, ATG14, SLC7A14, PRELP, ZXDC, MAN2B2, STK32C, BACH1, IGSF3, CAMKK1, STAT5B, HAS3, MPRIP, ST3GAL1, PRMT2, ADAMTS2, P2RX4, RERE, TRIM28, GSK3A, AGAP1, SWSAP1, CLEC3B, RGS6, MTCL1, RNF144B, PACSIN2, C6orf89, PPP1R12B, SUSD3, WWC1, PARD3, ZBTB40, CDS2, SMOC2, WFS1, SH3PXD2A, C14orf132, DCAF4L2, AOC3, KCNQ1, RALGPS1, DNAL1, MSL3, PARVA, ANO6, CELF2, AAK1, TOLLIP, ATP1A3, CPN2, STXBP1, TNFAIP2, ZNF217, DIP2C, DLGAP1

Column: Table_2.xlsx-Homo_sapiens-Unnamed_18
Caption: Click here for additional data file
Genes (198): PEG10, ALS2CL, KRT71, FBXL16, EFR3B, RBFOX3, ZNF48, NEURL1, NRL, VENTX, TBC1D30, ABCA3, NCALD, PAIP2B, WNT7B, DPYSL5, CNTN2, LMO1, CLIP3, GCSAML, MSI1, BMP8A, CFAP74, CEMP1, VASH1, ESPNL, CD99L2, SYP, ATP1B2, YPEL2, FUT6, FAIM2, B3GAT1, ELN, PLXNA4, TPBGL, PNMA8B, MFAP2, ST8SIA2, STXBP1, DCX, SLC13A2, SLIT1, HOXB13, EFNA3, AAK1, RFX2, ELAVL3, TNFSF8, SYN2, LYNX1, CACNA1C, RAB43, MAPT, CELSR2, MAP3K10, SNPH, RIMS3, HAP1, CSDC2, FAM131A, PDE6G, PKP1, GNB3, CCNP, SSTR5, ADGRG5, FZR1, PVR, LDLRAD3, HCRTR1, KIRREL3, NOVA2, KAZN, RAPGEFL1, ARHGDIG, ST8SIA1, MTCL1, MAT1A, MCF2L, PTPN5, RNF122, CHST1, TEX44, MYCL, PALM, ASPNAT, ZDHHC18, DRP2, FANCC, CAPN14, NCS1, CCDC106, STX1A, SYT1, FRMD8, IL5RA, NACC1, H6PD, NTSR1, ANKLE1, SMIM12, FSTL3, TEDC2, RGS11, PNMA5, MGAT5B, KCNC1, SHISA7, SGSM1, CBX2, NRXN2, STK32C, CERS1, L1CAM, CRTC1, ADGRB2, MATK, TMEM184A, SLA2, RIOK3, SYT2, CLEC2L, IL18RAP, MGAT5, FLRT1, FBXL18, S100A16, DLGAP1, LHFPL4, POLR3H, GPR55, SDC3, MICALL1, NFAM1, ARL10, GRK2, CHRNA4, NAPB, ATP2B3, KIF1B, SFXN5, MLLT1, C2CD4C, RGS6, MBP, OPRL1, TEAD1, PPP1R37, ELFN2, DHH, GSK3A, MADD, KSR2, FAM131C, MSANTD1, AIPL1, RAPGEF3, RHO, TRIM29, ADARB2, TNFRSF8, NUDT16, VSIR, CCR4, HNF4A, ADAMTS2, SRRM3, SBK1, KCNJ9, CHST10, SIRT3, SLC25A42, CLDN7, ADGRA1, MAST1, ICOSLG, CELF5, APC2, ANKRD13B, PARD3, DEAF1, PRELP, PODXL2, NXPH4, APBB1, ANKRD33B, PTK6, RNF187, CASKIN1, ACVRL1, PCARE, GLTP, PSCA, CAMK1G, KCNMA1, EPB41, NTRK2

Column: fpls-10-01535.nxml--Unnamed_4
Caption: this essential process is still scarce, especially when concerning plants. Hence, Tables 4 and **5**  Biological processes related to cell cycle and cell death common to A. thaliana and H. sapiens as resulted from the network-based approach. The ID corresponding to each GO term (GO ID) along with putatively target genes and corresponding miRNAs are providedmiRNABRD4EIF4G1PHB2SIN3AMDM2MDM4ABL1HMGA1VASH1BMFGDNFBCL2L11NOTCH1VDRYWHAGDFFATP53BP2AKT1KDELR1ARHGEF7BADITM2CPEA15TNFRSF12ATRAF2CX3CL1SPG7
Genes (8): CYP26B1, HNF4A, DZIP1L, ZXDC, ZNF578, HAND2, POLR3H, DYRK1B

Column: fpls-10-01535.nxml--Unnamed_5
Genes (27): BAD, YWHAG, BCL2L11, TP53BP2, BRD4, ARHGEF7, VDR, HMGA1, TRAF2, NOTCH1, ABL1, AKT1, DFFA, BMF, TNFRSF12A, ITM2C, KDELR1, PEA15, SIN3A, EIF4G1, SPG7, MDM4, PHB2, CX3CL1, VASH1, GDNF, MDM2

Column: Table_1.docx-0-Network-based_approach
Caption: genes could be associated with one or more than one miRNA, as shown in **Supplementary Figure 1**  Click here for additional data file
Genes (8): RGS6, B3GAT1, IL18RAP, ST8SIA1, ZDHHC18, PPFIA1, PVR, SYN2

Column: Table_1.docx-0-Alignment-based_approach
Caption: genes could be associated with one or more than one miRNA, as shown in **Supplementary Figure 1**  Click here for additional data file
Genes (6): HTRA3, NISCH, CEMP1, CDAN1, ZNF710, PVR

Column: Table_1.docx-1-H_sapiens_1
Caption: genes could be associated with one or more than one miRNA, as shown in **Supplementary Figure 1**  Click here for additional data file
Genes (9): RNF187, LETM1, MESD, UVSSA, RIMS3, SETD1A, TTPA, ULK1, PRR5L

Column: Table_3.xlsx-Alignment-based_approach-Unnamed_6
Caption: Click here for additional data file
Genes (1237): ARPP21, CCDC50, NHLH1, PLEKHS1, SH3BP2, FANCA, ABLIM3, PDXP, TEX2, SPPL2B, CHI3L1, MNT, B3GALT6, ANKRD62, UBE2I, ZNF557, CUEDC2, ZDHHC3, ANXA8L1, HLA-E, ADGRB2, CFAP73, TNFRSF8, XYLT1, MRE11, SLC6A6, ATP5F1D, PPP4C, PITPNM2, SYT7, PCDH19, SLC25A42, HMGA1, SEMA4F, BET1L, APBA1, SMIM24, TRAF2, FERRY3, EXTL3, ASPNAT, SYT2, CLEC2L, SLC25A34, NAGPA, EVI5L, AP5S1, IDH3G, CPN2, MAFF, NPC1L1, NOTCH1, GRHL2, PVR, WNT7B, FAM163A, KDELR1, LIMK1, FXR1, OXER1, LRRC41, RNF126, LRP4, NSD2, PHB2, ZNF701, TMEM229B, NTRK2, PDLIM2, CDS2, GPX3, THAP11, INO80, ATG14, ZXDC, CETN1, GPR107, NSUN4, SPATA46, PTOV1, CBFA2T2, GLYCTK, NLRC3, ARHGEF4, PPP2R5D, DUOXA1, SELE, MAP4, TBC1D28, NRXN2, MGME1, PTPA, ZG16, GALNT10, MGLL, TNRC18, PLXNA4, GPX7, SDC4, RERE, AP1B1, CRX, SEMA4G, PLSCR3, NOP16, HTR3D, TEAD1, STARD3, DHH, PRELP, KCNQ1, VAMP7, ARHGAP24, SRL, SYNDIG1L, DBF4, DIS3, MEX3D, STAT5B, STX16, OLIG1, IGF1, SEMA3F, MSI1, NEURL1, WSCD1, WIPF3, CPA4, KLC2, PSCA, KBTBD4, TP53BP2, CDX1, TOLLIP, ZC3H7B, KLF6, MSANTD1, FHOD3, LSM14B, PNMA8B, RNF144B, LGSN, LRPAP1, NPAP1, AMOTL2, COQ4, VASH1, AMBP, SCN2B, GADD45B, WDR81, WARS1, NDFIP2, AKT2, GSTT1, PRPF40B, C20orf203, MAGEA1, PRELID2, CLCN2, CNIH1, PGPEP1, RHOF, RIOK3, LDLR, CD300E, FIZ1, RASD1, ADRA2B, ZNF575, ZBTB46, ADGRG5, SYT1, YWHAG, FGF5, FOXK1, HIC2, MGAT5B, RPS6KA4, MELTF, KPNA4, AFAP1, EPM2A, TNFRSF14, AP1G1, USB1, DHX33, MCRIP1, ARHGAP10, LDLRAD3, ID1, NDEL1, SNX29, SH3TC2, NAXD, NTSR1, AGPAT5, BCL2L11, PAIP2B, ABCA3, KAZN, TELO2, NUGGC, SIPA1L3, CCDC47, NEK11, CUX1, ORMDL2, SLC39A13, KIRREL3, SERINC4, MSL3, RABL2A, ENHO, TECPR2, NOL9, ANKLE1, NRBP2, COX10, MAP3K20, CD83, MTCL1, DMXL1, DUSP7, WDHD1, RNF183, MLLT6, EPHA8, NISCH, PKP1, CELF2, CNDP2, SLC38A1, MUC21, KLF15, AKAP13, PGBD5, BCR, SPRED3, MPP2, CTSZ, DEAF1, CLIP3, TMEM184A, SYTL4, TNKS, SMIM12, PLEKHG7, TRPV4, ZFYVE1, INF2, ZNF805, KLHL30, SF3B5, PAPOLG, IL18RAP, MBP, MBD3, CCNP, LSMEM2, BCL2L13, LYPLA2, KIAA1755, DIAPH1, CSDC2, PADI6, CLDND1, AGPAT3, PLD6, IL13RA1, PAMR1, LMCD1, RGMA, PHPT1, DGAT1, GGA1, GABRP, STK35, HDGF, C6orf89, LZTS1, BBIP1, PARVA, PAOX, EHMT1, RCOR2, TEX19, PPIL6, ARHGEF17, DGKG, RAB34, ZSCAN25, CXCR6, PIRT, CSNK1G1, RAX, TRIM29, NKX2-5, FAIM2, JADE2, SECTM1, MESD, WBP1L, B9D1, GAB2, CATSPERZ, UQCC1, TWNK, SIRT3, CBARP, CFLAR, DCLK1, SRRM3, TNFRSF10C, CMTM3, WNT10A, TAB1, RBP3, H6PD, DDX17, SCARF2, C2CD4C, ABHD2, TMEM26, CDCA5, RBPMS, GJC1, CLPP, ZNF578, TSPEAR, PDXK, MAPT, TYW1, ATXN7L3, RNF4, ABCD4, UBE2M, CSF1, FA2H, ITM2C, CASP10, MARCHF9, FBXO21, SCRT1, MRTFA, RHO, PAX5, PSAPL1, TNFAIP2, STK40, ATP2B3, UNKL, ARHGAP35, ZNF512B, SLC25A41, TSPAN14, STK32C, JPH2, DRICH1, ATOH8, RPL13, RPUSD1, KCTD15, DERL3, NCS1, P2RY2, SLC39A2, EPS15L1, ABR, C6orf47, BAHCC1, SIM2, PRMT2, AMIGO3, KANK2, TMEM185B, ADAMTS15, KLF13, RALGPS1, CNTN2, ENKUR, IL16, LRRC61, SYT15, SEC63, LYSMD4, MMP28, NOS1, THRB, TGM3, HNF4A, IQSEC2, DCAF4L2, TOM1L2, MLLT1, PDZD8, TSPYL4, ABTB2, FAM131C, SLC6A12, TUFM, HCN4, SFMBT2, SNX22, SZRD1, BTRC, MPV17L, CACFD1, VPS13A, ZCCHC24, SRSF1, GNB3, PRR18, IVD, WFS1, KIFAP3, ATP1B2, ZIC1, MR1, DIP2C, SEC14L5, ASB8, TOB2, P2RX4, YIF1B, UVSSA, TRAF3, KRTAP10-2, NSL1, SV2B, TRAM2, RALGAPA2, IFITM10, AZI2, IGSF3, ZMIZ2, PGP, MRC2, CEMP1, LOXL3, NACC1, COLQ, HDLBP, NANOS2, SIDT2, SRCIN1, FKRP, CDK20, PRRG1, SERPINH1, HIPK2, PROSER3, GRAMD4, DRP2, TEDC2, APRT, FAM131B, ALPG, LRRC56, RIMS3, GNAO1, SNX18, SAP30BP, LIMD2, SFXN5, OSMR, LETM1, DUSP2, ISY1, MAGEA12, LRRC73, SESN3, MFGE8, ROR1, H1-10, NDRG4, TGM7, E4F1, CYREN, MBOAT7, CACNG7, TRAF7, SHOX, UQCRB, KCNC1, NFAM1, RNF213, FDX2, ADAM22, SLC39A11, DCAF1, DGCR2, NANP, CTCFL, ZBTB47, SPTLC2, FOXI2, COPS8, KCNAB2, GLT1D1, HSD17B12, PODXL2, NUDT18, VOPP1, TMEM125, TAPT1, ZNF710, MGRN1, ABL1, SYT13, ZNF559, NDST1, ZNF562, C12orf76, TTLL12, EVC, FAM167B, BMF, VAMP8, S100A16, CAB39L, PIK3C2A, REG3A, TAMALIN, TSPAN11, GTF3C1, STIM1, ZNF618, TMEM164, BMP8A, ZNF814, ATAD3A, PXMP4, PRDM16, PAICS, ARHGDIG, ANO6, ARHGEF39, SLC28A1, MAFK, MBTD1, MATCAP1, BBC3, DPF2, HAS3, GBP4, SLC25A53, CHRNA4, SOX13, TFDP2, STXBP4, PRDM11, FKBP1B, CKAP2L, S1PR3, CACNG1, MFRP, TBC1D14, GFAP, KSR2, MSN, ACTR1B, CLCN5, SPG7, ISY1-RAB43, ENTREP2, RBFOX2, RNF115, SBK1, ZNF449, KCNIP4, FXYD6-FXYD2, WDTC1, WWC3, TSPAN18, ALS2CL, SGSM1, CELSR2, OGFOD3, NOB1, CBX2, SLA2, BCL11A, MAGEA3, MICOS10, ASIC4, PRELID3B, PRX, ULK1, ST8SIA2, RBM33, CNGA2, AIRIM, NCALD, NR5A1, TLCD3A, CHD5, GIT1, RAB35, KCNJ9, LRATD2, ANKRD23, DHRS12, ZNF664-RFLNA, RGS16, NUTM2F, DZIP1L, NOVA2, QSOX1, TRIB2, MFAP2, MMP24, MANEA, PACSIN2, UBD, FOSB, HOMER2, NXF1, SPTBN5, MARCHF6, ACP7, MICAL3, BAZ2A, RBM14, ANKRD54, KMT5C, HAP1, ENKD1, BRD3, SLC6A19, DOK3, GRK2, KDM7A, CUEDC1, SMARCC2, RPH3AL, RPS9, CABP4, GNL1, RAB43, LDB1, CPTP, ARHGAP39, TGIF2, LHFPL4, MCRIP2, CLTA, PLXNA1, NDUFA9, INTS3, CHTF8, UBL4A, HGS, DDX54, DOT1L, MAGEA2, ZNF768, OLFML2A, PACS1, CNN2, TMEM114, RRAGC, ADGRA1, MAN2B2, UNK, SHISAL1, DEF8, STIMATE, PTPRO, FUZ, MDM4, SBF1, FBXL18, NES, HAND2, GPBP1L1, BPIFB4, GRAPL, GTF3C2, EPB41, SLC26A1, CDHR1, DOK7, ATP11A, DUSP9, MAPK1IP1L, RXRA, SACK1F, PNPLA3, TINAGL1, BTNL9, ABI2, CPPED1, MED26, RAB3IP, ULK2, TBC1D30, EFNB2, DCX, ZNF217, C14orf180, HS6ST3, NYNRIN, NDRG3, ARHGEF7, MAPK8IP2, LRP3, GNB2, GAA, DYRK1B, TTPA, CAMK2N1, SLC39A3, MGAT5, DHX37, WDR20, SIGLEC15, VDR, BAIAP2, EDC3, AKT1, KCNC4, CRTC3, RFX2, KCNMA1, CCR4, C20orf202, DOHH, ABL2, ZFTRAF1, CNNM4, GPR55, ADAMTS10, SET, RAMP1, RIMS4, SRD5A1, DPYSL3, TNRC6B, ICOSLG, SOST, DGKD, RGS6, MRGPRX3, ITPRIP, SDK2, PPP1R37, FAM167A, LCP1, LATS2, GNG13, AP3D1, ASAP1, FAM53B, PXN, EMC10, PHC2, TMEM92, ACVR1B, MAZ, SMG6, BCKDK, THY1, OTOF, MAPK4, DTYMK, MAGEA2B, CHST6, ONECUT2, PAX2, ETNK2, SH2B3, EFR3B, SMIM1, FSIP1, EIF4G1, RBM19, BTBD9, PEX16, IL21R, AKAP6, MECP2, MXD4, PCARE, PRRT2, MAVS, JDP2, SCUBE1, ZNF407, NECTIN2, FBXO40, CEBPA, DOLPP1, SACK1A, PRR5L, HK3, MCEMP1, VAPA, JAKMIP3, YPEL2, FUT6, EFNA3, PEAR1, MICALL2, WNT5A, WDR5B, ELFN2, FAM219B, CBX6, PPAN-P2RY11, NF2, MAGEA6, WIPF1, OPHN1, ELN, GATAD2B, TNFRSF1B, SURF6, PIM3, BPIFB2, ATG9B, CD164L2, PTAFR, CHST13, AHRR, HLA-DOA, MYO5C, CALHM1, TCAF1, PRKACA, CIAO3, DPYSL5, FLII, ACVRL1, DUSP3, GNAI2, ENTR1, ADCY9, TBC1D16, PNMA5, CERS1, VSX2, SEC14L1, TMEM161A, ZNF664, MBD2, GPANK1, CYB561, IRGQ, HSPB8, LDAF1, GCSAML, ZNF862, ACOT13, PALD1, ZNF341, PPFIA1, CYB561D1, GSG1L, DAAM2, LONP2, KANSL1, IL6R, IGFBP2, SENP1, SLC38A5, FBXW8, ENAH, TPCN1, ASF1A, ARFGEF2, IER2, MPZ, ZC3H18, TK2, SNPH, NACC2, KLF16, CELF5, HDAC11, SLC29A2, NBL1, CSPG4, CTF1, SPRY4, ARRB2, ZNF48, ADAMTS17, METTL21A, AMOT, CAPN14, PARD3, ZNF282, ZHX3, IFIT1, PLA2G2F, ARF1, SKI, C2CD2L, FBXO33, TMEM120A, MAML1, NIPA2, ARVCF, RALGAPB, COL1A1, ADGRB1, LYPD5, RNF135, NUDT9, PHF24, RNF113B, GPAT4, UNC119B, CCN1, CX3CL1, PPL, R3HDM4, NCR3, MCF2L, RBFOX3, POLR3H, SLC9A1, RNF44, LIN28B, MRTFB, DYNLL2, TMEM245, TSC1, DNAL1, TMEM200B, SEC23IP, C1orf21, PGM3, ZNF503, FSTL3, MVB12B, CHST2, USP5, GIGYF2, SUFU, NLE1, LIMK2, TP53I11, LDLRAD2, TKFC, TMEM184B, PTDSS2, CSRP1, MPRIP, MDM2, POLE, FZR1, CHST1, KIAA0040, TLCD5, KIN, LPAR3, TEX44, C16orf90, SH3PXD2A, ESPNL, TVP23A, AQP4, CRY2, LPGAT1, LUC7L, TIPE1, ANXA8, NAPB, DTX2, PRKCB, ANKRD13B, VENTX, DDIT4L, GPR180, SETD6, ORAI2, CASZ1, MCF2L2, NRL, TNFRSF12A, SH3PXD2B, CHRNB2, PRPF19, L1CAM, SGSM2, LRIG1, PODXL, CDAN1, UBE3B, SLC4A8, KIF21B, PTPRT, OPRL1, CFAP74, HOXB13, SERPINB8, VAX1, PPM1E, WIZ, MAP7D1, NCAPH2, DDC, LY6E, SHOX2, LEP, PARP14, SLBP, ST8SIA4, KCNK5, RNF122, LINGO4, PIP4K2A, IBA57, C11orf24, VPS35, XPNPEP3, TCF4, CYTH2, GPX1, GDNF, APC2, PEG10, PTPN5, OSBPL5, KLHL9, SDC3, LSM7, RAPGEFL1, ASTN2, PISD, UCP2, SLC7A5, TAF1C, PLEKHG4B, WWC1, TBC1D2B, SYP, MDGA1, PDYN, BEAN1, DAPP1, CLEC3B, GLTP, CABLES1, SCAI, REEP6, GPRC5C, PTP4A3, KIF1B, MXD3, ZNF488, SLIT1, APOBR, C19orf84, BAD, C1orf226, PER2, SLC16A8, GALNT17, CABP7, NXPH4, NDRG1, ELAVL3, GRIN2C, ST8SIA1, RAPGEF3, MOCS1, NGFR, EIF2S1, TMEM120B, MAP2K7, CLN8, PEA15, WSCD2, SYT4, DLGAP2, ARL10, BCL2L2, ADAMTS16, CYP26B1, KCNQ4, AIPL1, SHANK2, PTK6, MARVELD1, ZBTB40, EZH1, SP6, NCOA5, SLITRK1, ADARB2, PNPLA5, FLYWCH1, CHID1, IFFO1, PDE7B, DLGAP1, GPR132, CCM2, CLDN19, TPBGL, RNF170, ADARB1, AMER1, IL17REL, SLC26A6, PLA2G12A, PHETA1, PCNX1, AGAP1, URM1, SMOC2, DFFA, DDI2, MAPKAP1, SNX27, ZBTB8B, SETD1A, TTC31, UNC5A, SEMA3G, KBTBD12, HEXIM2, DCAF7, DMTN, SLCO5A1, ADAMTS2, DENND2B, MYRF, PAK4, TCOF1, MYCL, BRD4, C1QTNF5, TREML4, TSTD2, TSR2, TXNRD1, CACUL1, TENT4A, DNAJC3, LYNX1, ATP1A3, XDH, SLC46A1, NDUFS6, NAT9, CACNA1A, RIC3, IGF2BP3, GAREM1, MTR, CPA5, CBX5, JADE1, KRTAP10-12, DLG4, UBE2W, DTNA, TRIM66, PPP1R13L, RABL2B, NEK5, HTRA3, SOBP, RCC2, PDK3, SHISA6, SLC7A14, NCR3LG1, KIF26A, ZKSCAN2, KCTD20, NUDCD3, TPM1, AOC3, CAPNS1, MEX3A, MAX, INTS15, MAP4K4, HCFC1, LZTS3, SP100, HOXA11, POLDIP3, RGS11, RNMT, RASL12, PHF3, CYBC1, USP6, RNPS1, BCL9L, XKR5, PLCXD1, NELFB, PUM2, SREBF1, LY9, LARGE2, CAMK1G, PHF2, C2orf72, PLEKHA6, UGT3A1, FOXL2NB, MAPKBP1, CYB5R3, N4BP3, CDH22, FRMD8, HOXC6, SSH3, SHISA7, RND1, FAM163B, SIRAL2, FBXW11, PPP6R1, PPP1R9B, ALG3, SYN2, RNF187, BACH2, MIDEAS, TOR4A, TYW1B, TMEM222, CAVIN1, TMEM44, ANKRD33B, JRK, DGKE, SSTR5
